Gene lists read by software from the paper's tables and supplementary files (Rummagene). Names were converted to human gene symbols, whatever the organism studied; row order is not kept.

Genes (13): NES, FGF18, WT1, ERG, IGF2, HOXA2, DKK2, FOXA1, MAGEA1, BMP7, TMEM52, GREM1, SOX2
Column: cancers-16-00247.nxml-Table_2-DEG_Higher_in_IDH_WT

Genes (7): COL10A1, WRAP53, TP53, MMP13, COL26A1, HHIP, IBSP
Column: cancers-16-00247.nxml-Table_2-DEG_Higher_in_IDH_Mut

Paper: PMC10813891
